Source: Rummagene, which extracts columns of genes from supplementary tables. Genes are given as human symbols even where the study used another organism, and not in the table's order.

Genes (16): CEBPB BTN3A3 NFKBIA JPT1 ADM SLC5A2 NNMT WWC1 LTB H1-10 BTG2 FOXO3 CDKN1A OSBPL3 PUS1 SCUBE2
Column: fmed-11-1380210.nxml-Table_2-Gene_name; Table_1.DOCX-0-Gene_name

Genes (16): DDIT4 ZBTB16 RRAD ZNF395 BCL6 ANKRD11 FANCE IER5 IFRD1 MFAP5 ZFP36 LGALSL CYP26B1 FHL5 RPGR KLF13
Column: fmed-11-1380210.nxml-Table_2-Gene_name_1; Table_1.DOCX-0-Gene_name_1

Paper: PMC11221828
